Gene lists read by software from the paper's tables and supplementary files (Rummagene). Names were converted to human gene symbols, whatever the organism studied; row order is not kept.

Genes (246): ACOT9 ACTA2 ACTG2 ACTN1 ADAM9 ADAMTS12 ADAMTS15 ADAMTSL4 ADD3 ADM ADRA2C AKAP12 ANKRD1 ANTXR1 ANXA1 ANXA4 ATP1A2 BCAM BHLHE40 BMP1 BTBD3 C12orf75 CALD1 CAV1 CAV2 CAVIN1 CBX2 CCN2 CD74 CDC7 CDCA7 CDH13 CDKN1A CDKN2B CDO1 CDT1 CENPH CNTFR COL11A2 COL1A1 COL2A1 COL3A1 COL4A1 COL5A2 COL8A1 COL9A3 COXFA4L3 CPA4 CRABP1 CREB3L1 CRIM1 CSNK1D CSRP1 CXCR4 CYGB DACT1 DDAH1 DEPDC1B DGKA DNMT3B DTL EDN1 EDNRA EFEMP2 EFNB1 EGR1 ENAH EPOP ERBB3 FABP7 FGFBP3 FILIP1L FLNA FLNB FLNC FLRT3 FN1 FOS FOSL1 FOXC2 FOXD3 FOXM1 FRZB GAP43 GAS1 GASK1B GDF15 GDF6 GLI3 GNAS GPC2 GPC3 GREM1 GSTA1 HBEGF HMGB2 HSPB8 ID1 ID2 ID4 IGDCC3 IGFBP3 IGFBP7 IL11 IL32 INCENP INHBA IRX1 IRX2 ITGA11 ITGA2 ITGA3 KCNK5 KCNQ2 KIFC3 KISS1 L1TD1 LAMA1 LDHA LEF1 LIMS2 LIN28A LINGO1 LMCD1 LMO4 LOX LTBP2 MAMDC2 MARCHF4 MBD2 MFAP5 MICA MMD MME MMP17 MND1 MPZ MRNIP MSI1 MSRB3 MSX1 MYCN MYL9 MYOF NABP1 NGFR NMU NNMT NPPB NPY NR2F1 NRARP NTM NUSAP1 OIP5 OR2W3 ORC1 PAPPA PAX3 PBX1 PCDH10 PCOLCE2 PDGFB PHLDA2 PHLDA3 PKDCC PLAAT3 PLAUR PLP1 PLP2 PLPP3 PLXNC1 PPME1 PPP1R1A PRIM1 PRSS23 PRTG PTN PTPRZ1 RAB32 RAD54L RASSF4 RCOR2 RFTN1 RGMA RMI2 ROR1 ROR2 RPP25 S100A16 SCN4B SERPINE1 SEZ6 SFRP2 SIX1 SLC16A3 SLC18A3 SLIT2 SOX10 SOX13 SOX2 SOX8 SOX9 SP5 SPOCK1 SPON1 SPX SSBP3 ST3GAL5 STC2 STRA6 TAGLN TAGLN2 TCF12 TCIM TCN2 TFAP2A TFAP2B TFAP2C TFPI TFPI2 TGFB1 TGFB1I1 TGFB2 TGM2 THBD THBS1 TM4SF1 TMSB15A TNFRSF12A TONSL TPM1 TPM2 TRIL TRIM58 TSPAN18 TTYH1 UBD UGCG UNG VGLL3 WASF3 WFDC2 ZBTB12 ZIC2 ZNF423
Column: mmc2.xlsx-4M-gene_name
Caption: iPSC-derived qHSC-like cells and aHSCs were clustered into different groups (Figures 3B and S3A; **Table S1**)  Table S1. Expression levels of 276 high fold-change genes in TkDN4-M (4M) iPSC-derived HSCsand 282 high fold-change genes in FF-1 (FF) iPSC-derived HSCs, related to Figure 3B and S3AFPKM values are shown in the table

Genes (262): ACTA2 ACTG2 ACTN1 ADAMTS5 ADGRL2 AIF1L AKAP7 ANXA4 ANXA8L1 AP1S2 AP2M1 APCDD1 ARL4A ASNS ASS1 ATXN2L BDKRB1 BMP2 BST2 C11orf96 C12orf75 C1R C1orf198 CALD1 CAMK2D CAPN6 CAV1 CAV2 CAVIN1 CAVIN3 CCDC183 CCDC80 CCN4 CCNL1 CD44 CD47 CDC42EP3 CDH1 CDH13 CDKN1A CDKN1C CHN1 CLDN11 CLDN5 CLDN7 CNN1 CNTFR COL26A1 COL2A1 COL8A2 COPZ2 CPED1 CPSF7 CRHBP CRIM1 CRLS1 CSNK1D CSRNP1 CSRP1 CTSH CUTA CXCL12 CXCR4 CYP27A1 DDAH1 DDB2 DEPDC1 DGKA DIO3 DKK1 DLK1 DNM2 DOK4 DSC2 DUSP5 DUSP6 EDIL3 EFEMP1 EGR1 ENTPD3 EPCAM EPHA7 EPS8L2 FBLN2 FHL1 FILIP1L FKBP11 FLNB FN1 FOS FOSB FREM1 FREM2 FSTL3 GABRP GAS6 GASK1B GDF15 GDF6 GLS GNG11 GSDME HAPLN1 HAS2 HEG1 HMGA2 HNRNPH3 HSPB1 HTRA1 ID1 ID3 IER2 IGDCC3 IGFBP5 IGLON5 IL18 IL32 ITGA11 ITGA3 ITGA8 IVNS1ABP JUNB KDELR3 KIFC3 LAYN LGALS1 LGR4 LHFPL2 LIMS2 LIN28A LMCD1 LOXL1 MAB21L2 MAFF MAMDC2 MATN3 MCL1 MELTF MERTK MEST MGARP MICA MME MSX2 MTHFD2 MYL7 MYL9 MYO1B NABP2 NDNF NDRG2 NID2 NNMT NPPB NR4A1 NTRK2 NTS OGFRL1 OLR1 P2RY1 PALM PCDH18 PCK2 PCP4 PDGFRA PEG10 PHF19 PHLDA1 PHLDA3 PIP4K2A PLAC9 PLAT PLCG1 PLN PLP2 PLVAP PLXNA2 POU5F1 PPP1R15A PPP2R2B PROK1 PRPS1 PRRX1 PRSS35 PRSS8 PSAP PUF60 RBP1 RBP7 REN RESF1 RGCC RGS16 RGS2 RGS4 RPS24 RRAS S100A10 S100A6 SCARA3 SEMA3B SEMA6A SERPINE1 SERPINE2 SESN3 SET SHMT2 SLC16A9 SLC1A5 SLC25A29 SLC2A3 SLC34A2 SLC35F2 SLC7A8 SLN SMAD1 SMOC2 SOCS3 SOD3 SPON1 SPON2 SPRY2 SPSB1 SRRM2 SRSF5 SST ST6GAL1 SUCO SYNPO2 TAGLN TBX2 TBX3 TCF21 TEAD2 TFPI TFPI2 TGFB1I1 THBS1 THBS3 TINAGL1 TMEM200A TMEM255A TNFRSF12A TNNC1 TNNT2 TPM1 TPM2 TRIB1 TRIB3 TRIM58 TSPO UCHL1 UNC5B VANGL2 VCAN VLDLR VTCN1 WASF1 WFIKKN1 XBP1 ZFP36 ZFP36L1
Column: mmc2.xlsx-FF-gene_name

Genes (22): ADA2 AP3B2 DSC3 ELMOD1 F8A1 FLG GDNF GPR37 ID3 IGFBP3 ISY1-RAB43 LCTL MEX3B PDGFRL PNMA8B POU2F2 SLC34A2 TGM2 TMEFF2 TNC TNFAIP6 VIPR2
Column: mmc4.xlsx-Table_S3-Up-regulated_in_hiPSC-derived_qHSC-like_cells
Caption: Figure 3G (11 upregulated and 12 downregulated genes in iPSC-derived qHSC-like cells, listed in **Table S3**)  Table S3. List of 23 differentially expressed genes between human qHSCs and iPSC-derived qHSC-like cells, related to Figure 3G

Genes (21): ADA2 AP3B2 DSC3 ELMOD1 FLG GDNF GPR37 ID3 IGFBP3 ISY1-RAB43 LCTL MEX3B PDGFRL PNMA8B POU2F2 SLC34A2 TGM2 TMEFF2 TNC TNFAIP6 VIPR2
Column: mmc4.xlsx-Table_S3-Unnamed_1

Paper: PMC8693663
